Paper: PMC8323949 (part 5 of 9)
Gene lists read by software from the paper's tables and supplementary files (Rummagene). Names were converted to human gene symbols, whatever the organism studied; row order is not kept.

Column: pcbi.1009228.s004.xlsx-LUM-T23
Caption: in the top 100 genes in at least 33 out of the 34 samples (**S1 Table**)  LUM-seeded attractors (top 100 genes) identified in each PDAC sample.(XLSX)  Click here for additional data file
Genes (97): CLEC11A, FBN1, COL6A2, C1S, LOXL1, IGFL2, PLXDC2, TMEM158, RAI14, DCN, SERPINH1, PLAU, CTSK, APOD, FZD1, COL5A2, COL10A1, KIAA1217, C1QTNF3, AEBP1, VCAN, CMTM3, SPATS2L, TMSB10, POSTN, MFAP2, BCAT1, MFAP5, CD99, SULF2, HTRA1, COL8A2, COL6A1, FBLN1, FBLN2, PPIC, FSTL1, ITGB5, COL8A1, BASP1, SULF1, CCN1, S100A10, NOX4, MRC2, FNDC1, CCN2, GREM1, COL11A1, COL1A2, FN1, PTK7, SPARC, PLPP4, GJA1, ARL4C, RUNX2, ANTXR1, ADAM12, COL5A1, THBS2, COL12A1, IGFBP3, SDC1, CDH11, LUM, FAP, LGALS1, KIF26B, TIMP2, RARRES2, THY1, ITGA11, CHPF, LRRC15, F13A1, COL3A1, CKAP4, MMP2, MMP11, COL1A1, GJB2, MARCKS, CTHRC1, CCDC80, MMP14, LOX, SFRP2, COL6A3, INHBA, GAS1, LRP1, DPYSL3, CD55, ISLR, NBL1, MXRA5

Column: pcbi.1009228.s004.xlsx-LUM-T24
Caption: in the top 100 genes in at least 33 out of the 34 samples (**S1 Table**)  LUM-seeded attractors (top 100 genes) identified in each PDAC sample.(XLSX)  Click here for additional data file
Genes (98): FBLN5, RARRES1, CLEC11A, DCN, ITGBL1, FIBIN, VCAN, LXN, COL10A1, MATN3, TIMP1, ADD3, PLXDC2, SEMA3C, STEAP1, CCN1, HSD11B1, PTGDS, LTBP2, BICC1, TGM2, HTRA3, OGN, C7, SPON2, NR2F1, NEGR1, MOXD1, EFEMP1, C1R, SERPINF1, THBS2, FSTL1, MMP23B, CYBRD1, FTL, TSHZ2, COL1A1, IGFBP3, S100A13, LSAMP, LUM, TMEM176B, INHBA, TMEM119, APOD, C1S, SFRP4, SVEP1, CHRDL1, GPNMB, COL6A3, CYP1B1, BOC, SFRP2, TMEM176A, COL1A2, ISLR, EMP1, THY1, COL8A1, LOX, CFD, CTHRC1, PODN, ASPN, FBN1, RARRES2, FBLN2, PDGFRA, CST3, C3, MMP2, AEBP1, IGF1, PPIC, PTGIS, MGP, LAMA2, PRELP, LRP1, CCN2, INMT, SERPINE2, CTSK, CCDC80, FGF7, S100A10, FBLN1, F2R, COL3A1, CREB3L1, SRPX, FAP, SLIT2, NPC2, OMD, PLA2G2A

Column: pcbi.1009228.s012.xlsx-TOP50_COL11A1_proteinGenes-1-TCGA-BRCA
Caption: the absence of significant amounts of COL11A1-expressing CAFs in those samples (1st sheet in **S9 Table**)  Ranked genes lists in terms of their association (mutual information) with gene COL11A1 by using the full set of pan-cancer TCGA bulk RNA-seq data.(XLSX)  Click here for additional data file
Genes (50): SCT, LRRC15, NKX3-2, ADAMTS14, AEBP1, HSD17B6, ADAMTS12, P4HA3, KLK4, CMKLR2, CEMIP, CSMD2, CORIN, KIF26B, TNFSF4, COL1A2, INHBA, ASPN, COL11A1, ADAM12, UNC5B, PLPP4, FN1, SLC24A2, THBS2, GJB2, IBSP, CDH11, COL5A1, COL5A2, EPYC, SALL4, COL8A1, COMP, MMP13, TLL2, ST6GAL2, FAP, SYNDIG1, PLAU, ITGA11, VCAN, COL12A1, CCN4, COL10A1, MMP11, NOX4, CTHRC1, NTMT2, FNDC1

Column: pcbi.1009228.s012.xlsx-TOP50_COL11A1_proteinGenes-2-TCGA-UCEC
Genes (50): THBS2, VGLL3, ALPK2, COL8A1, GREM1, SOX11, MSRB3, F2RL2, VCAN, COL3A1, LRRC15, FBN1, P4HA3, ITGA11, NID2, GPR176, PXDN, FN1, F2R, POSTN, SULF1, SPARC, NTM, ADAM12, INHBA, SFRP2, ADAMTS12, COL1A2, ADAMTS2, COL5A1, LOXL2, CCL11, ACAN, ITGBL1, STMN2, COL10A1, COL4A1, COMP, AEBP1, CALHM5, SPOCK1, FIBIN, EDIL3, COL1A1, COL5A2, COL11A1, CHSY3, COL6A3, HTR2A, OLFML2B

Column: pcbi.1009228.s012.xlsx-TOP50_COL11A1_proteinGenes-3-TCGA-KIRC
Genes (50): STMN2, PRRX1, SULF1, CFH, PODN, CPXM1, SPOCD1, FNDC1, LRRC4C, PXDN, FBN1, MMP13, COL1A2, SCG2, PODNL1, RAB31, ADAM12, SFRP2, CCDC80, IGDCC4, COL5A2, LAMP5, ADAMTS12, EFEMP1, THBS2, ROR2, COL5A1, FAP, COL10A1, RUNX1, CREB3L1, CTHRC1, COL3A1, BEND6, COL6A3, RFLNA, SRPX2, LUM, CILP2, INHBA, MFAP2, ZNF365, NALCN, COMP, COL1A1, GFPT2, LRRC15, PLPPR4, MMP2, COL11A1

Column: pcbi.1009228.s012.xlsx-TOP50_COL11A1_proteinGenes-4-TCGA-HNSC
Genes (50): PCOLCE, ADAM12, PLPP4, ZNF469, BGN, NID2, TIMP2, COL1A1, COL8A1, ITGA11, CTSK, NTM, WNT2, VCAN, TM6SF2, CDH11, DACT1, COL5A1, FNDC1, CCN4, MAGEL2, MMP11, COL1A2, FN1, P4HA3, ADAMTS2, ASPN, ADAMTS12, PDGFRB, FAP, THBS2, COL10A1, COL11A1, THY1, SFRP2, COL3A1, LRRC15, COL6A1, EMILIN1, ISLR, NOX4, COL5A2, SULF1, COL6A2, AEBP1, COL6A3, CTHRC1, POSTN, OLFML2B, SPARC

Column: pcbi.1009228.s012.xlsx-TOP50_COL11A1_proteinGenes-5-TCGA-LUAD
Genes (50): COL1A2, FNDC1, GREM1, APCDD1L, THBS2, SULF1, INHBA, PLPP4, COL12A1, GUCA1A, CTHRC1, ISLR, COL5A1, NKX3-2, GLT8D2, SFRP2, SYNDIG1, NETO1, POSTN, SLC24A2, MXRA5, DIO2, CSMD2, ADAMTS2, ADAMTS12, TMEM158, COL10A1, COL5A2, LRRC15, SUGCT, THY1, ITGA11, TWIST1, FAP, NOX4, ADAM12, COL11A1, SPOCK1, COL3A1, HTRA3, ALPK2, EPYC, CILP, VCAN, COL1A1, MMP11, CILP2, CTSK, OR51E1, CCN4

Column: pcbi.1009228.s012.xlsx-TOP50_COL11A1_proteinGenes-6-TCGA-LGG
Genes (50): FBXO42, MGA, THRAP3, ZZZ3, MIER1, ARID1A, PHACTR4, PHF13, KDM4A, GNB1, ZNF644, CCDC18, KPNA6, SLC30A7, CSDE1, PKN2, LRRC41, ELOA, SRSF11, MTOR, AGO3, NRDC, YTHDF2, EXOSC10, BTF3L4, RCC2, EMC1, MTF2, BMP8B, RLF, MFN2, SERBP1, LRIG2, GPBP1L1, PHTF1, DDX20, TXLNA, TMEM167B, PROSER3, COL11A1, NADK, TUT4, USP48, HP1BP3, RBBP4, NRAS, SCP2, KANSL1L, FOXJ3, EXTL2

Column: pcbi.1009228.s012.xlsx-TOP50_COL11A1_proteinGenes-7-TCGA-THCA
Genes (50): ITGBL1, VCAN, KCNJ6, TUBB3, COL11A1, SEMA3C, DRP2, APCDD1L, CYP26A1, RUNX1, MMP13, COL1A2, COL5A2, THBS2, LUM, PLPP4, MCEMP1, ADAM12, COL5A1, CTHRC1, POSTN, COMP, MATN3, MFAP5, NKX3-2, CXCL5, COL3A1, LRRC15, EPYC, CD1A, COL1A1, ARSI, MMP7, INHBA, FAP, SFRP2, PODNL1, COL6A3, TNFSF18, CST1, COL10A1, S100B, ADAMTS14, MMP3, WNT2, CDH11, COL12A1, CCN4, MMP11, SRPX2

Column: pcbi.1009228.s012.xlsx-TOP50_COL11A1_proteinGenes-8-TCGA-LUSC
Genes (50): FNDC1, PLPP4, C5orf46, CCN4, FAP, COL5A2, ITGA11, KIF26B, KCND2, POSTN, COL3A1, STARD13, SPARC, DIO2, COL11A1, ADAMTS2, MMP2, ADAM12, NOX4, COL1A1, SLC24A2, COL10A1, THY1, ADAMTS12, NETO1, COL1A2, SULF1, RFLNA, C1QTNF6, COL12A1, FBN1, COL5A1, ASPN, LOXL2, MMP1, COL6A3, AEBP1, CTHRC1, VCAN, APCDD1L, THBS2, MMP11, PODNL1, MXRA5, GREM1, LRRC15, HTRA3, GUCA1A, MMP14, CTSK

Column: pcbi.1009228.s012.xlsx-TOP50_COL11A1_proteinGenes-9-TCGA-PRAD
Genes (50): INHBA, SRPX2, THBS2, COL8A1, MATN3, CDH11, TMEM130, COL1A2, SEPTIN4, ASPN, COMP, MMP11, COL1A1, CTHRC1, ITGA11, VCAN, COL5A2, POSTN, THY1, COL10A1, CALHM5, SFRP4, FGF14, SULF1, HTR2B, COL11A1, MSR1, FNDC1, ADAMTS2, FOXS1, COL5A1, GREM1, STMN2, NALCN, PLXDC1, ADAM12, SPARC, CPXM2, PTGIR, COL3A1, OLFML2B, CDKN2B, BGN, NOTCH3, ADAMTS16, LEFTY2, ITGBL1, CXCL14, NOX4, FAP

Column: pcbi.1009228.s012.xlsx-TOP50_COL11A1_proteinGenes-10-TCGA-OV
Genes (50): MMP13, FBN1, COL10A1, ADAMTS12, POSTN, CTHRC1, COL1A1, ECM1, EPYC, RTL3, COL3A1, COL1A2, C3orf80, ITGA11, COL11A1, ALPK2, ITGBL1, MMP11, COL5A2, C1QTNF6, CTSK, NTM, LOX, RFX8, ADAMTS2, ISM1, SFRP2, SPARC, COL6A3, GALNT5, FN1, LUM, AEBP1, NKX3-2, PPEF1, LRRC15, ADAM12, OLFML2B, MMP2, COL5A1, VCAN, MEGF10, INHBA, THBS2, NETO1, CRISPLD2, C5orf46, GREM1, COL8A1, FAP

Column: pcbi.1009228.s012.xlsx-TOP50_COL11A1_proteinGenes-11-TCGA-SKCM
Genes (50): FGF14, FAM43B, FNDC1, MMP2, VCAN, INSRR, COL1A1, GALNT5, KIAA1217, ASPN, FAP, SFRP2, ITGA11, COL3A1, ITGBL1, FBLN1, MMP13, MFAP5, CILP, CDH11, CD248, CCL11, SFRP4, OMD, SPON1, COL10A1, ROR2, PTGIS, DCN, FIBIN, COL8A1, COL12A1, COMP, HTRA3, CCN5, MXRA8, PODN, ADAMTS12, COL5A2, ADAM12, COL1A2, WNT2, CREB3L1, MXRA5, EPYC, LRRC15, CYP11A1, GLT8D2, COL5A1, COL11A1

Column: pcbi.1009228.s012.xlsx-TOP50_COL11A1_proteinGenes-12-TCGA-COAD
Genes (50): LRRC15, COL1A2, NOX4, POSTN, RAB31, MXRA5, PRRX1, SPARC, LUM, CCN4, COL5A2, VCAN, CORIN, BGN, COL1A1, KCNE4, COL12A1, ANOS1, NTM, COL10A1, FN1, ADAM12, FNDC1, INHBA, COL3A1, CTHRC1, THBS2, SPOCK1, FAP, ADAMTS12, SULF1, AEBP1, MRC2, ADAMTS2, COL11A1, COL6A3, ANTXR1, OLFML2B, THY1, COL5A1, PDGFRB, SFRP4, PLPP4, P4HA3, FBN1, COL8A1, CDH11, ITGA11, COL8A2, TENM4

Column: pcbi.1009228.s012.xlsx-TOP50_COL11A1_proteinGenes-13-TCGA-STAD
Genes (50): C1QTNF6, P4HA3, XIRP1, WNT2, LRRC15, OLR1, NTM, LOX, ADAMTS12, FN1, EPYC, CST1, POSTN, COL5A1, SLC24A2, C5orf46, ITGA11, BGN, ADAM12, COL1A1, COL3A1, OLFML2B, COL10A1, MMP11, MFAP2, ZNF469, SPARC, COL12A1, SULF1, SFRP4, GUCA1A, IBSP, COL11A1, PLPP4, COL1A2, FAP, THBS2, TNFSF4, FNDC1, CTHRC1, ANOS1, PODNL1, CHSY3, COL5A2, SERPINH1, PPEF1, INHBA, NOX4, FCGR1A, ADAMTS2

Column: pcbi.1009228.s012.xlsx-TOP50_COL11A1_proteinGenes-14-TCGA-BLCA
Genes (50): COL1A1, SULF1, THBS2, SFRP4, SGCD, ITGA11, BGN, SPARC, GUCA1A, COL5A1, OLFML2B, WNT2, AEBP1, PLPP4, CTHRC1, ISLR, ASPN, CTSK, INHBA, PODNL1, CSMD2, EPYC, LUM, ADAM12, COL1A2, LOX, COL3A1, CDH11, CCN4, MMP11, FNDC1, THY1, FMO1, ADAMTS12, FAP, LRRC15, HTRA3, COL6A3, PRRX1, SYNDIG1, COL5A2, COL10A1, ADAMTS2, COL11A1, VCAN, GREM1, NTM, FIBIN, ZNF469, POSTN

Column: pcbi.1009228.s012.xlsx-TOP50_COL11A1_proteinGenes-15-TCGA-LIHC
Genes (50): CERCAM, COL1A1, COL16A1, ZNF365, MMP16, LUM, ANTXR1, MMP2, COL11A1, FLNA, COL4A2, HTRA3, COL8A1, COL10A1, LAMP5, COL8A2, MFAP2, CCDC80, TIMP1, COL6A3, SULF1, TNFAIP6, TMEM119, CTHRC1, ISLR, COL3A1, THBS2, GFPT2, MGP, SEMA3C, PDPN, COMP, VCAN, FAP, MOXD1, SHISA2, COL1A2, FIBIN, GALNT5, ADAM12, NTM, SCG2, STRA6, TPM4, CDH11, MMP28, FNDC1, POSTN, STMN2, COL5A1

Column: pcbi.1009228.s012.xlsx-TOP50_COL11A1_proteinGenes-16-TCGA-CESC
Genes (50): COL12A1, ADAMTS2, NTM, DACT1, PLA2G5, SYNDIG1, POSTN, FNDC1, CORIN, THBS2, COL5A1, COL6A3, FN1, ITGBL1, SOX11, GALNT15, OLFML2B, COL1A2, ITGA11, VCAN, GPC6, FAP, COL5A2, GLT8D2, SPARC, TNFAIP6, COL8A1, EMILIN1, ZNF469, COL10A1, ADAMTS12, TCF21, INHBA, ADAMTS16, SULF1, ADAM12, COL6A2, PLPP4, COL11A1, FBN1, CALHM5, COL3A1, C5orf46, COL1A1, LRRC15, ALPK2, ACAN, ST6GALNAC5, HTR2A, THY1

Column: pcbi.1009228.s012.xlsx-TOP50_COL11A1_proteinGenes-17-TCGA-KIRP
Genes (50): COL1A2, CACNA1C, GREM1, COL4A1, PRELP, ELN, TMEM119, CTHRC1, COL10A1, LTBP2, ACTA2, DPYSL3, PRSS23, HMCN1, FLRT2, COL3A1, COL6A3, SMOC2, ADAM19, TWIST1, COL5A2, COL15A1, ITGA11, CDH11, EDNRA, FN1, VGLL3, FBN1, PDGFRB, FNDC1, ADGRA2, COL5A1, OLFML2B, SULF1, PRRX1, MGP, ISLR, FAP, POSTN, TRAM2, INHBA, PODN, COMP, COL11A1, ADAMTS12, CCN4, ITGBL1, PRRX2, COL1A1, GLI2

Column: pcbi.1009228.s012.xlsx-TOP50_COL11A1_proteinGenes-18-TCGA-SARC
Genes (50): COL10A1, SHROOM2, FGF5, HMCN1, MMP13, BMP3, COL24A1, EPHA3, COL11A1, TENM3, CTHRC1, BMP5, STMN2, MDFI, NDST3, TNFSF11, EVA1A, IBSP, APELA, CDH11, LRRN1, TGFBI, RAD51AP2, GJB2, CORIN, GALNT5, CADM1, COMP, SHISA2, PODNL1, EPHA5, HAPLN1, MATN3, CHRNA1, VSNL1, KIF26B, TENM2, MEGF10, ADAMTS20, RUNX2, NALCN, TNFRSF10D, IL11, LEF1, LRRC15, CNTN1, MARVELD3, WNT7B, KERA, IGFL3

Column: pcbi.1009228.s012.xlsx-TOP50_COL11A1_proteinGenes-19-TCGA-LAML
Genes (50): MXRA5, TMEM132C, LAMA4, COL4A1, FMOD, HTRA1, ABCC9, SVEP1, SLIT3, NR2F2, COL12A1, ZFHX4, FSTL1, CXCL12, PARVA, FBLIM1, DCN, EGFR, DAAM2, COL11A1, GHR, COL1A2, DCLK1, PDGFRA, APOE, ANK2, RND3, COL16A1, COL8A1, KDR, SLIT2, CDH11, TMEM108, FRZB, COL5A3, IGFBP3, COL15A1, COL1A1, SPARCL1, COL3A1, FMO3, C7, SLC7A2, NLGN4X, C4B, BGN, ADGRF5, TJP1, ADAMTS9, ANTXR1

Column: pcbi.1009228.s012.xlsx-TOP50_COL11A1_proteinGenes-20-TCGA-ESCA
Genes (50): ADAMTS2, ADAMTS12, CCN4, COL3A1, COL1A1, MAGEL2, CDH11, COL5A2, P4HA3, NTM, CTHRC1, SPOCK1, SULF1, MMP14, FAP, MMP11, POSTN, COL10A1, SCARF2, PODNL1, C1QTNF6, INHBA, CERCAM, ADAM12, BGN, CTSK, GLT8D2, KCND2, NOX4, COL11A1, ANTXR1, TNFAIP6, PRRX1, ZNF469, GUCA1A, THBS2, PLPP4, COL5A1, COL24A1, SPARC, WNT2, VCAN, ITGA11, COL1A2, ISLR, FNDC1, MFAP2, LRRC15, CLEC11A, EPYC

Column: pcbi.1009228.s012.xlsx-TOP50_COL11A1_proteinGenes-21-TCGA-PCPG
Genes (49): SEMA3B, NLGN3, FIBIN, HS3ST3A1, TNFAIP6, OPN3, SLC15A3, ADGRG6, NXF3, NKAIN2, RND3, INSC, MPZ, SRPX, PLP1, VGLL3, HEPH, SHC4, MYOT, TRDN, ERBB3, CRYAB, COL28A1, ASPA, ABCA8, HKDC1, NEK6, CHST6, MEGF10, GABRA2, PTPRZ1, RASGEF1C, CYP27C1, MIA, COL11A1, PDGFC, CDH19, SEMA3C, MEGF6, ALDH1A1, GPNMB, SPP1, PYGL, COL9A3, ACSM5, TMEM71, SERPINA5, PLXDC2, GRIN2B

Column: pcbi.1009228.s012.xlsx-TOP50_COL11A1_proteinGenes-22-TCGA-PAAD
Genes (50): NTM, THBS2, MFAP5, CTHRC1, VCAN, ADAM12, COL6A3, ADAMTS12, COMP, COL12A1, MXRA5, ITGA11, COL8A1, COL5A2, CLEC5A, MFAP2, COL8A2, ST6GAL2, SULF1, SUGCT, C5orf46, LRRC15, RUNX2, EDNRA, WNT2, CDH11, NOX4, MXRA8, PLAU, MMP14, COL11A1, PPEF1, RAB31, ISLR, FN1, GJB2, COL5A1, COL10A1, PLPP4, ITGB5, SRPX2, ANTXR1, INHBA, AEBP1, PODNL1, CCN4, MMP11, ISM1, NKX3-2, MATN3

Column: pcbi.1009228.s012.xlsx-TOP50_COL11A1_proteinGenes-23-TCGA-READ
Genes (50): VCAN, SFRP4, CDH11, EVC, COL5A1, ST6GALNAC5, FNDC1, INHBA, COL5A2, SPARC, FBN1, PLPP4, NOX4, PRRX1, CCN4, COL12A1, TENM3, COL8A1, MMP2, COL11A1, AEBP1, ADAMTS2, ADAMTS12, PDGFRB, MXRA5, GLI3, ITGBL1, POSTN, ADAM12, LUM, THBS2, COL6A3, SULF1, RAB31, ITGA11, COL10A1, TENM4, ANTXR1, FAP, BNC2, COL1A1, MMP14, COL8A2, CTHRC1, PDGFC, COL3A1, OLR1, COL1A2, NTM, SYNDIG1

Column: pcbi.1009228.s012.xlsx-TOP50_COL11A1_proteinGenes-24-TCGA-GBM
Genes (49): TRAPPC11, ACAD9, IGSF21, BCL7B, BTBD2, PPAN, OTUD5, RNF14, HTR5A, LRRTM3, ARHGEF7, CAPN11, FAM13B, LZTFL1, AHNAK2, NTNG1, MAP3K19, COL11A1, TCTN3, CCDC30, TNR, SLC39A3, RASGRF2, CCT6A, THBS1, ATP13A5, TMEM177, ZNF519, THBD, CCDC88C, RARB, SESN3, THSD7A, LRRIQ1, DYRK1B, CATSPERQ, CLEC14A, FBXO3, B4GALT2, USP4, THNSL1, EIF2AK4, SFXN2, RAB37, PRLR, PPP1R26, RFPL2, OR52N2, FAM20A

Column: pcbi.1009228.s012.xlsx-TOP50_COL11A1_proteinGenes-25-TCGA-TGCT
Genes (50): GAS2, ZNF521, CDH11, IL11RA, FZD1, TRPS1, BICC1, EPYC, EYA4, ATL1, EYA1, COL11A2, TMEM263, ANKRD50, PAPPA2, FIBIN, ADGRA2, HECTD2, SORCS2, CCDC8, DOK5, PDE7B, HMCN1, CSRNP3, PODNL1, ELN, CRISPLD1, SETBP1, PI15, COL12A1, SULF1, RARG, SIX1, LRP1B, GLT8D2, COL9A1, DAAM2, MATN1, NID2, COL11A1, RBFOX2, SLITRK5, ZFHX4, KCNT2, TGFB2, BOC, SLIT2, ZCCHC24, ADAMTS10, ARK2C

Column: pcbi.1009228.s012.xlsx-TOP50_COL11A1_proteinGenes-26-TCGA-THYM
Genes (50): SNCAIP, SEPTIN11, VGLL3, VSIG10, SCARF2, KCNS1, PLA2R1, MN1, PLBD1, B3GALNT1, LEPR, BICC1, LRP1, SEMA3D, ANTXR1, CPAMD8, PRAME, MXRA8, NKX3-2, FN1, PDZRN4, SNED1, LPAR1, KCNT2, EDIL3, ADAMTS2, GLT8D2, ZCCHC24, OLFML1, FSTL1, GPR88, COL11A1, FBN2, RUNX1T1, FRRS1L, CDH11, HNF4G, AMOTL2, CYP27C1, GAP43, DACT3, IL17RD, CCN2, KERA, MATN3, P4HA3, GPM6A, SCUBE3, NRK, GPR158

Column: pcbi.1009228.s012.xlsx-TOP50_COL11A1_proteinGenes-27-TCGA-MESO
Genes (50): LOXL2, CHSY1, FN1, THBS2, ADAMTS14, COL5A2, DACT1, THBS1, ARMH4, COL3A1, SDC2, KIF26B, ADAMTS2, ACTA2, SPARC, COL4A1, COL11A1, FKBP10, COL12A1, KIF3C, COL4A2, VCAN, MFAP2, SERPINH1, PXDN, COL1A1, P3H1, ITGA11, ADAMTS16, MYO1B, PHTF2, COL1A2, INHBA, SH3PXD2A, PRICKLE1, FAT3, LTBP1, MATN3, ALPK3, COL5A1, MYLK2, FBN2, TULP3, P3H4, CHST6, NUAK1, PSD3, CERCAM, PALLD, ARHGAP42

Column: pcbi.1009228.s012.xlsx-TOP50_COL11A1_proteinGenes-28-TCGA-ACC
Genes (48): APOA1, TM6SF2, ABR, PYY, DPP10, DAAM2, SHOC1, SCAMP3, RPTOR, ISL1, SYTL2, GREM2, PARVB, NAGS, NTM, RASL10B, ENTREP3, TMEFF2, ENTPD8, FOXA2, GATA3, RELN, LHB, SLC4A1, CDHR5, TNFRSF19, FASN, RIT1, ACP1, TNFSF13B, SORCS1, DPYSL5, SCT, HSDL1, LARGE2, PDZRN4, MFHAS1, PRCC, TMEM237, GPR22, HS3ST5, ZIC2, CDH2, KIF7, COL11A1, ISM1, TWSG1, GAP43

Column: pcbi.1009228.s012.xlsx-TOP50_COL11A1_proteinGenes-29-TCGA-UVM
Genes (49): LRCH3, MPZ, ATF6B, SORBS2, ZBED1, SLC44A3, USP4, AMER1, RXRB, TFG, PLXNB1, SH3D19, LMCD1, LIMS2, TBC1D22B, QRICH1, COL11A1, HNMT, MANEAL, CTF1, IGHMBP2, CHADL, GLB1, ATAT1, ENPP2, SEMA3B, NEDD9, JARID2, NICN1, PDE4B, SERPINB9, MAP3K3, TIPARP, AMOTL2, SLC25A38, TJP2, RREB1, NCKAP5, HIF1AN, SENP2, TRIM39, DCAF1, PRKCD, PPP1R3B, TMEM131L, FDFT1, RHOA, ENTREP1, TFAP2A

Column: pcbi.1009228.s012.xlsx-TOP50_COL11A1_proteinGenes-30-TCGA-KICH
Genes (50): CXCL8, TNFSF13B, INHBA, TREM1, AEBP1, MRC2, COL10A1, COL3A1, FSTL1, FAP, TMEM45A, YME1L1, AK5, THBS2, EEF1A1, COMP, NTM, POSTN, COL1A1, VCAN, CPXM1, UCN2, COL5A2, OXTR, GLIPR1, TGFBI, PLTP, SLC38A5, FRMD5, FGF5, PMP22, ITGA11, DRP2, ADAM12, LILRB3, SLAMF8, TIMP1, TNFAIP6, MGP, EMILIN2, COL11A1, IL21R, MMP11, GALNT5, COL7A1, CDH11, COL5A1, ARSI, MFAP2, MYO1G

Column: pcbi.1009228.s012.xlsx-TOP50_COL11A1_proteinGenes-31-TCGA-UCS
Genes (50): VAT1L, EMB, LPO, TENM2, HLA-F, ELOVL4, WDR6, ITGA10, CCDC88A, DSTYK, SCN9A, CILP, COL5A1, SLC6A17, FRMPD3, BCHE, AEBP1, PCOLCE2, HSD17B13, BMERB1, SEC22C, TRPS1, PEX5L, SLC43A1, CSMD3, PIAS3, SDK2, PPEF1, TCF15, OLFM3, CACNA1I, TBX21, PRSS35, ADGRB3, TAFA1, CECR2, RFX8, ELAVL2, POFUT2, ADAM12, HTR2A, P3H3, SUPT20H, CERCAM, SCRG1, COL11A1, GDF6, CCDC39, FNDC1, THPO

Column: pcbi.1009228.s012.xlsx-TOP50_COL11A1_proteinGenes-32-TCGA-DLBC
Genes (50): VCAN, COL1A2, WNT2, GPX8, MATN3, GLRB, DCN, COL8A1, GALNT5, GPC6, ITGA11, P4HA3, ITGBL1, COL5A1, BMP1, COL1A1, WT1, FAP, SULF1, LAMA1, VGLL3, TPM1, COL11A1, PLAT, FN1, KCNK2, POSTN, PDGFRL, CTHRC1, C5orf46, ECM1, COL3A1, MFAP2, NOX4, RFLNA, COL12A1, GJA5, THBS2, GLT8D2, OLR1, MXRA5, COL10A1, CCN2, ADAMTS12, INHBA, ITGB5, SPARC, PODNL1, ARMH4, COL5A2

Column: pcbi.1009228.s012.xlsx-TOP50_COL11A1_proteinGenes-33-TCGA-CHOL
Genes (49): COL11A1, COL5A1, HIF1A, MFAP5, THBS2, COMP, WNT2, LRRC15, COL8A1, FAM171B, ITGA11, SPIN4, CDH11, TNS1, TMEM200A, COL1A1, MATN3, COL1A2, SEZ6L, VCAN, COL5A2, CTHRC1, COL3A1, GXYLT2, PODNL1, INHBA, MXRA5, CNTN1, ISLR, POSTN, ANTXR1, NALCN, COL10A1, STMN2, CCN4, FBN1, ADAMTS12, COL12A1, FNDC1, ITGBL1, LOX, WFDC3, COL6A3, OLFML2B, CILP2, MBOAT2, SFRP2, RNF39, SMURF1

Column: pcbi.1009228.s012.xlsx-protein-coding_LINC01614-gene
Genes (50): FNDC1, ADAM12, COL11A1, SULF1, COL6A3, AEBP1, CHSY3, LOXL2, SPARC, P4HA3, COL5A1, PRRX1, PLPP4, VCAN, FN1, FBN1, ADAMTS12, LUM, CALHM5, ITGBL1, LRRC15, COL8A1, INHBA, MMP11, PDGFRB, TNFAIP6, BGN, CDH11, COL1A2, FAP, SFRP2, POSTN, COL10A1, COL1A1, NTM, ADAMTS2, CCN4, COL3A1, COL5A2, ASPN, OLFML2B, CTHRC1, ITGA11, TNFSF4, THY1, LOX, C3orf80, NOX4, COL12A1, THBS2

Column: pcbi.1009228.s011.xlsx-BREAST_C2C14_169-X1; pcbi.1009228.s011.xlsx-X1-Unnamed_0
Caption: further clustering these cells, we identified ASCs (X1) and COL11A1-expressing CAFs (X3) (S3D Fig, **S8 Table**)  Differentially expressed genes among different clusters of stromal cells from breast cancer dataset.(XLSX)  Click here for additional data file
Genes (118): ABCA8, FSTL1, DLK1, TFPI, COLEC12, CXCL12, HSPB6, ALDH1A1, COL14A1, TAC1, FCGRT, RGMA, PLAGL1, PCOLCE, MGP, COL1A2, TNN, ABCA6, IGDCC4, COL6A6, LUM, LRP1, DPT, CD248, HMCN1, COL6A3, PLAC9, AKR1C3, FBLN1, PCDH18, COL3A1, CTSK, IGF1, LGALS3BP, NR2F1, ADH1B, TGFB3, BOC, DCLK1, NOVA1, CFD, SLC2A3, ADAM33, SCARA5, LAMC3, IGSF10, OGN, SRPX, SERPINF1, PLEKHH2, LHFPL6, SFRP2, AKAP12, TBX15, DCN, ABCA10, PDGFRL, IGFBP6, FREM1, SLC7A8, IL33, FGL2, TXNIP, GPC3, ISLR, PTGDS, TNXB, SPRY1, RASD1, ADD3, LAMA2, VCAN, MDK, SH3KBP1, MXRA5, APOD, FGF7, LGALS3, ZFHX4, C1S, RUNX1T1, OMD, MFAP4, SEMA6A, LDB2, TMEM176B, CST3, CAPN6, ANK2, RELN, FAM20A, CD34, COL6A2, COL15A1, IGF2, TCIM, PLBD1, LSP1, FXYD1, LPAR1, SPON2, PDGFRA, GGT5, EBF1, ANPEP, ADAM12, LAMB1, ITM2A, PSAP, FMO1, TCF4, CRABP2, NID1, F2R, OLFML3, GSN, HPSE2, FBLN5

Column: pcbi.1009228.s011.xlsx-BREAST_C2C14_169-X2; pcbi.1009228.s011.xlsx-X2-Unnamed_0
Genes (173): PIK3C2G, EDN3, CTNND1, MAOB, GRAMD2A, CYP26A1, ITGB6, SFN, NTF4, ANXA3, TMEM144, SERPINB5, VSNL1, TF, MYH11, TFAP2A, CCN1, RPS19, ITGA3, IRF2BPL, KRT5, CD9, ACTG1, DDX5, GRP, CSRP1, GRHL2, PKP1, MYLK, ANXA1, GRIA4, IRF6, EPPK1, COL17A1, LAMA3, ACTB, WIF1, SEMA3C, PRNP, BHLHE41, PPP1R14A, ST6GALNAC2, MATN2, RBBP8, AMIGO2, TMEM237, CNTNAP3, BCAM, KLHL13, TP63, DST, PCSK7, DUSP6, STAC2, RPL3, KLK5, ACTG2, CRYAB, CNTNAP3B, GATA3, MIA, PTP4A1, FBXO32, MME, EIF4G2, H3-3B, FXYD3, KRT16, SYT8, LIMK2, SPP1, LTBP2, LPAR6, DSP, LBH, NFIB, CXCL14, RPL8, SPINT2, OXTR, MT2A, S100B, KRT8, LAMC2, FOXP1, MYL9, SCPEP1, RPS6, RPS14, ENTREP1, TSHZ2, SOSTDC1, NEDD4L, MT1X, HYCC1, PERP, TFAP2C, KLK6, TAGLN, CLU, FMO2, ALDH7A1, DUSP4, ECRG4, C13orf42, GRINA, TINAGL1, ITGA6, CSTA, CLDN11, TRIM29, KRT6A, SYTL1, NEDD9, CDH1, ID4, DMD, RPL7, ATP2B1, ANO1, ITGB4, EFNA1, CRIM1, SYNM, OVCH2, PDGFA, CMYA5, BLCAP, PTN, SMYD1, KCNMB1, MAMDC2, RPS3A, SLC27A6, ACTN1, BCL11A, NTRK2, SKP1, CAPN11, CMTM7, THSD4, SLC29A1, FAT2, CNN1, ACTA2, A2M, MPZL2, SHC4, SNCG, KRT17, SFRP1, HSP90AB1, SDK2, LY6E, CRISPLD1, NGFR, LCP1, KRT14, LAMB3, CDH3, TNS4, RPLP1, PTMA, PLK2, TSTD1, GRAMD2B, UNC119, ARHGEF5, NUPR1, TACSTD2, KRT7, RCAN1, PDLIM4

Column: pcbi.1009228.s011.xlsx-BREAST_C2C14_169-X3; pcbi.1009228.s011.xlsx-X3-Unnamed_0
Genes (128): SCG2, SFRP2, COL8A2, AEN, WNT2, FNDC1, IGF2, GJB2, TMEM119, CD99, SLC38A5, RPS29, FAP, ITGA5, CCN4, C5orf46, FHOD3, LOXL2, PTTG1IP, ASAP3, VCAN, MFAP2, MMP11, LDHA, LRP5, C1orf198, TGFBI, PODN, S100A4, FTL, LUM, ECM1, GLRB, DDIT4, FLNB, CMTM3, PTPRD, TLE5, SPINK1, GADD45B, CARHSP1, PKM, AHNAK2, INHBA, PLEC, COL5A1, GBE1, EGLN3, CYP1B1, HSD17B6, DPT, ADM, MAN1B1, CILP2, PPP1R13L, PLOD1, AEBP1, COL6A3, ASPN, NINJ2, COMP, PPFIA2, THBS2, RAB31, COL12A1, ITGBL1, NUAK1, CTHRC1, TMEM45A, COL1A1, UNC5B, MMP2, TNFSF9, C1R, COL5A2, SPOCK1, PRSS23, RUNX2, COL6A1, FAM168A, SPARC, COL8A1, GREM1, KIF26B, CADM1, PLOD2, HSPG2, PGK1, GAPDH, SYTL2, SYNDIG1, NBL1, LMO7, DPP7, EFEMP2, COL3A1, EDIL3, TSC22D3, LRRC15, KLHL3, ITGA11, MMP13, FSCN1, BGN, NTM, P4HA1, FN1, ENO2, F13A1, P4HA3, COL10A1, RCN3, ST6GALNAC5, CPXM2, CTSB, FST, BNC2, FBN1, PDGFC, FIBIN, ANTXR1, SLC16A3, HCFC1R1, COL1A2, ALDOC, PDZRN4, CTSA, COL11A1

Column: pcbi.1009228.s011.xlsx-BREAST_C2C14_169-X4; pcbi.1009228.s011.xlsx-X4-Unnamed_0
Genes (196): SOD2, SPCS2, TSC22D2, YWHAE, H6PD, TDO2, DNAJC3, CCL2, B4GALT1, CXCL6, CDC42, PRDX3, NUCB2, HLA-DRB1, ITGB8, NFATC2, PPP1CB, DAPK1, WFDC2, PTPRS, SRGAP2C, CA12, EPGN, PHACTR2, CLDN1, CALB2, NAMPT, LRRN4, EAF1, SEC22B, MAN1C1, IL13RA2, ENPP2, SMURF2, CLIC5, B2M, PRG4, GRIA2, CDH6, CXCL1, SAT1, AADAC, EZR, ATP1B1, CHP1, INMT, CHI3L1, SLPI, CFI, IL1R1, IL6ST, SERPINB4, RAB8B, HIF1A, RBP4, SAA2, NTNG1, AEBP2, PAN3, SH2D4A, FAM110C, TSPAN7, TOB1, EIF5AL1, STK17B, MARCHF3, WDR43, PLAUR, TMSB4X, MLF1, SEZ6L2, C3, EFNA5, TCEAL2, ITLN1, PARD6B, RND3, COXFA4, STEAP4, AGO4, FAM110B, EGFL6, HLA-DRB5, MFSD2A, PIEZO2, PKHD1L1, FLCN, TJP2, TNFAIP8, ASPHD1, DPYS, ANXA8, MDM4, PDZK1IP1, PMAIP1, NKX3-1, MGST1, IQCK, MCOLN2, SAA1, SEL1L3, TTC39C, CALR, LSAMP, SLC39A8, HNRNPL, S100A10, ADAM17, WT1, SLC35F6, TM4SF1, CASP10, SLC41A2, USP2, GABRB2, UPK3B, HLA-DRA, CDV3, SERPINE1, TSPYL1, CXCL2, SLITRK2, ADAMTS9, GNAT2, ARAP2, IRAK2, HNRNPH1, LOX, SAMD12, MYRF, LTF, BCHE, BMP2, KRT18, ANXA8L1, CASP4, AMFR, LXN, CYP51A1, CXADR, PLA2G2A, HSPB1, ODC1, COQ10B, BIRC3, SFTPC, RARRES2, NUP50, TIMP1, CFH, TOR1AIP2, CFB, RBM47, RAP2B, CD74, CENPW, ARID5B, IFI6, CRIPTO, HPR, PAPPA, HP, SERPINB9, MAP3K8, KLF6, ANXA1, MEST, SSR4, NHSL1, HMGCS1, TNFRSF11B, UQCR10, BCAT1, EIF5A, CYP39A1, CACUL1, DERL2, CCDC71L, RARRES1, CTTN, C1orf56, SDC4, GRIK2, VTN, WTAP, TMEM37, SERPINB2, PDCD5, BCL10, PGM2, RPL36AL, KLF2, SAR1A, SET, SRPRB, EMB

Column: pcbi.1009228.s011.xlsx-BREAST_C2C14_169-X5; pcbi.1009228.s011.xlsx-X5-Unnamed_0
Genes (79): CMTM5, FZD10, PGF, EPAS1, NRARP, GJA4, PTP4A3, YPEL2, FRZB, CHN1, GUCY1A1, MAP3K7CL, HEYL, COX4I2, ENPEP, CSPG4, PARM1, HES4, NOTCH3, IGFBP7, HLA-B, LCP2, MCAM, COL4A2, ARHGEF17, OR51E1, GPX3, FMNL3, SEMA5B, SELENBP1, EBF1, ADAP2, GRM8, COL4A1, ITGA7, WFDC1, TPPP3, RILPL2, FABP4, MOCS1, SEPTIN4, SATB2, NRIP2, ADIRF, CCDC102B, JAG1, FAM162B, HLA-C, EDNRA, PLCE1, MEF2C, COL18A1, PCDH1, MUSTN1, HIGD1B, RGS5, LGI4, CACNA1H, CAV1, GUCY1B1, ITGA1, KCNA5, COL5A3, CDH6, COXFA4L2, NR2F2, EDNRB, SH2D3C, RYR2, CRIP1, ESAM, B3GNT2, EFHD1, CASQ2, FHL5, NEURL1B, MGLL, GPR4, KCNJ8

Column: pcbi.1009228.s008.xlsx-combined-Head_and_Neck
Caption: dataset can be partitioned into two subsets, which they name CAF1 and CAF2. In **S5 Table**  LUM-seeded attractors (top 100 genes) from validating samples of other cancer types.(XLSX)  Click here for additional data file
Genes (99): PLXDC2, CCDC80, ABI3BP, PLXDC1, PDGFRL, ADGRD1, NOVA1, LPAR1, SELENOP, APOD, VEGFD, THBS2, BOC, IFNGR1, OGN, CTSK, LRP1, BMPER, MAMDC2, CXCL12, GFRA1, OMD, MPZL1, GDF10, MYOC, FAP, SFRP1, LAMA2, COL15A1, ADD3, CXCL14, S100A10, MGP, COL8A1, VCAN, ADH1B, EFEMP1, VIT, CILP, PI16, CD34, CDO1, FIBIN, RAMP2, COL1A2, PDGFD, GPNMB, AOX1, GASK1B, CFH, NEGR1, MFAP5, LUM, SFRP2, CD302, DPT, GPC3, NRK, BNC2, PODN, RNASE4, FSTL1, MMP2, PLTP, NT5E, TNXB, C1S, C1R, ISLR, DIO2, CHRDL1, CYBRD1, SVEP1, FBLN5, ABCA8, TSPAN4, COL6A3, ABCA6, LTBP2, OLFML3, DCN, THBS4, ABCA10, PDGFRA, PRELP, MRC2, C3, LTBP4, MFAP4, CFD, FBLN1, ITM2A, PTGIS, ABCA9, IGF1, CAPN6, FBLN2, LSP1, MGST1

Column: pcbi.1009228.s008.xlsx-combined-Ovarian
Genes (97): LAMB1, MXRA8, ISLR, EMILIN1, COL1A2, MEDAG, GJA1, C1QTNF1, MMP2, THY1, NID1, HTRA1, TMEM176A, PODN, SERPINH1, SVEP1, C1S, MT1E, EFEMP1, HEG1, MT1M, NNMT, RARRES2, COL5A2, OGN, LUM, C11orf96, ACTA2, CALD1, COL4A2, CXCL12, TCF4, COL1A1, CLDN11, TIMP3, PTGDS, PDGFRB, FBN1, BGN, LAMA4, OLFML3, LHFPL6, TNFRSF21, ASPH, ABI3BP, C1R, COL6A2, CAV2, PCOLCE, COL3A1, MYL9, SERPINE1, MEST, C3, DCN, CYBRD1, CAVIN1, RGS5, PTGIS, MGP, PDPN, IGFBP4, TIMP2, CFH, FN1, ADH1B, SPARC, NR2F2, SLIT3, MT1X, C7, LRP1, EFEMP2, SEMA3C, FNDC1, FSTL1, CPE, COL6A3, HSPG2, CALU, COL5A1, PDGFRA, COL4A1, NID2, SMOC2, CDH11, COL6A1, PLA2G2A, CAV1, TPM2, SPARCL1, COLEC11, CLDN1, MRC2, RARRES1, CCDC80, AEBP1

Column: pcbi.1009228.s008.xlsx-combined-Unnamed_5
Genes (99): CTHRC1, CAV1, ADAM12, C1S, PLS3, FNDC1, MMP11, PDGFRA, PCOLCE, COL6A2, LMCD1, NNMT, COL3A1, TIMP3, FBN1, MSRB3, OLFML3, BGN, FSTL1, DPYSL3, SELENOM, COL10A1, COL1A2, CCN4, PALLD, PTGIS, COL12A1, CCDC80, THBS2, TPM1, CRISPLD2, POSTN, C1R, LOX, TAGLN, LAMB1, SERPINE1, C1QTNF6, TIMP2, LRP1, PDLIM3, VCAN, SFRP2, PDGFRL, SFRP4, MXRA8, ACTA2, SULF1, ISLR, COL8A1, EMILIN1, FN1, FBLN1, RARRES2, COL6A3, MFAP4, PDGFRB, IGFBP7, CTSK, AEBP1, TPM2, ITGA11, LAMA4, FAP, SPARC, PRRX1, COL6A1, MMP2, HTRA1, P3H3, COL5A1, MYLK, RCN3, THY1, MXRA5, EPYC, ANTXR1, MRC2, INHBA, COL11A1, SPARCL1, EHD2, DCN, VIM, COL5A2, LUM, COL16A1, CDH11, CXCL12, GLT8D2, CAVIN1, CALD1, C11orf96, CCN2, CPE, IGFBP4, SERPINF1, THBS1, COL1A1

Column: pcbi.1009228.s008.xlsx-combined-Lung
Genes (99): SLC12A8, RCN3, COL6A3, LTBP2, COL1A2, P4HA3, SAT1, TSHZ2, TMEM176B, MRC2, IGFBP3, MFAP4, ANTXR1, MPZL1, PDGFRA, CERCAM, ELN, ISLR, MYH10, CYP1B1, IL1R1, FBLN2, C3, LRP1, COL1A1, ANXA1, CHPF, MMP14, PTGDS, HTRA3, GPNMB, PLXDC2, SFRP2, DPT, C1S, ADAM12, CLMP, OLFML3, FAP, HTRA1, CTSK, MMP2, FBLN1, LSAMP, ITGBL1, FMOD, COL5A1, SERPINF1, S100A16, S100A13, COXFA4, HMCN1, SULF1, CCDC80, PTGIS, MOXD1, NBL1, CDH11, RAMP1, MXRA8, AEBP1, LUM, EFEMP1, COL8A1, DCN, MXRA5, STEAP1, PDPN, COL5A2, NPC2, INHBA, DPYSL3, IGF1, PODNL1, EFEMP2, COL14A1, COL10A1, VCAN, LTBP1, IGFBP4, FGF7, CXCL12, SFRP4, TMEM176A, POSTN, LXN, RARRES1, SPON1, RARRES2, CTHRC1, CFI, THBS2, GAS7, FN1, NNMT, COL16A1, COL3A1, FBLN5, FIBIN

Column: pcbi.1009228.s008.xlsx-combined-Unnamed_10
Genes (99): CFD, TSPAN8, LRP1, ZNF106, MYADM, ADAM9, SLC38A2, PMP22, PDGFRA, GPC3, SLIT2, PRELP, TCF21, QSOX1, FMO2, FOXO3, FXYD1, PLPP3, ABI3BP, PTGDS, RGCC, NRP1, SERPING1, C7, CCN1, ZFP36, CHRDL1, DST, RGS3, CCN2, DCN, LUM, JUN, SPINT2, MAOB, SPTBN1, IL6ST, C3, LTBP4, CLU, DUSP1, ADAMTS8, USP53, C1S, TGM2, SCN7A, G0S2, MACF1, VEGFD, CDH11, A2M, LSAMP, CD82, TMT1A, MAMDC2, LIMCH1, CFH, FBLN5, ADH1B, PLTP, C1R, CAVIN2, NPNT, TSPAN4, AOC3, MT-ND2, PLEKHH2, TIMP3, HEG1, ELN, GPX3, ALDH1A1, FIBIN, MGP, MT-ND3, CCBE1, FHL1, ABCA8, BTG2, MMP2, TCIM, RARRES2, FBLN1, MFAP4, OLFML3, FOS, NBL1, LTBP2, MYH10, SELENOP, RARRES1, GPM6B, PLXDC2, MCOLN3, INMT, EMP1, EGR1, SOD3, SPARCL1

Column: pcbi.1009228.s008.xlsx-combined-Breast
Genes (99): COL6A1, MXRA5, COL11A1, ECM1, PDGFRB, CILP, SERPINF1, ACTA2, AEBP1, SVEP1, WNT2, COL6A2, ITGA11, SPARC, MFAP4, LRRC15, RBMS3, COL5A1, BGN, IGFBP7, EFEMP2, COL1A1, TPM2, COL10A1, ISLR, LGALS3BP, CRISPLD2, GREM1, C1R, GAS6, COX7A1, COL6A3, MFAP5, IFITM2, FIBIN, CPE, ECM2, C1S, ASPN, MMP2, SERPING1, TIMP1, FMOD, DPT, UNC5B, PDPN, IFITM3, FGF7, LTBP2, SRPX, IGF2, COMP, IGFBP4, RARRES2, COL8A1, ITGBL1, DKK3, POSTN, MXRA8, COL1A2, FST, IFI27, PRSS23, TMEM119, MMP11, RCN3, TIMP3, IFITM1, COL5A2, COL12A1, VCAN, HSPG2, NNMT, SFRP2, ANGPTL2, THY1, THBS2, DCN, CXCL12, GLT8D2, CYP1B1, SPOCK1, PODN, COL3A1, EDIL3, LUM, CTHRC1, FBN1, CDH11, PCOLCE, CTSK, NBL1, OLFML3, CCDC80, CFH, TWIST1, LAMA4, FAP, FBLN1

Column: pcbi.1009228.s008.xlsx-combined-Unnamed_15
Genes (97): IGFBP7, ENPP2, CCDC80, ISLR, PTPRS, ABCA8, CFI, TMEM176B, SERPINE1, FGF7, S100A6, ITM2A, MAF, OLFML3, CD248, C1R, EBF1, COL5A2, PRG4, IGFBP3, SLC2A3, TIMP1, ADH1B, MMP2, EFNA5, UBB, PLS3, RNF122, TNFAIP6, RBMS3, CTSK, CDH11, MFAP4, COL15A1, PDGFRB, IGFBP4, TIMP3, SPARC, EGFL6, COL6A2, SERPINF1, SRGAP2C, TFPI, SERPINE2, CRISPLD2, SFRP2, COL1A2, CAV1, MXRA5, TWIST1, COL3A1, CAPN6, DLK1, TMSB4X, DCN, EFEMP1, PDGFRA, TMSB10, IFITM1, MFAP2, SERPING1, LAMB1, FSTL1, COL6A3, FBLN1, PHACTR2, IFI27, CCND2, LGALS1, C1S, C3, FMO1, SEMA5A, CFH, RND3, PCOLCE, CALD1, SLIT2, OGN, IFI16, PTGDS, TCF4, SPRY1, HP, LUM, RUNX1T1, SPARCL1, THY1, VCAM1, RARRES2, LAMA4, CXCL12, VIM, COL1A1, PDGFD, IGF1, FTH1
